Paper: PMC7687527
Gene lists read by software from the paper's tables and supplementary files (Rummagene). Names were converted to human gene symbols, whatever the organism studied; row order is not kept.

Column: TMDN_4_1627921.nxml--Top_21_primary_LHON_mutations
Caption: 2015; Ji et al. 2016. A number of LHON-associated mtDNA mutationts have been reported (**Table 5**)  LHON-associated mtDNA mutations that have been reported in the Mitomap WebsiteGeneMT-ND1MT-TMMT-ND2MT-ATP6MT-CO3MT-ND3MT-ND4MT-ND5MT-ND6MT-TEMT-CytbMT-TT
Genes (6): MT-ND1, MT-ND3, MT-ND4, MT-ND4L, MT-ND5, MT-ND6

Column: TMDN_4_1627921.nxml--Unnamed_3
Genes (8): MT-ATP6, MT-CO3, MT-ND1, MT-ND2, MT-ND3, MT-ND4, MT-ND5, MT-ND6
